Paper: PMC8591413
Source: Rummagene, which extracts columns of genes from supplementary tables. Genes are given as human symbols even where the study used another organism, and not in the table's order.

Column: mmc4.xlsx-Tab_S3-Table_S3_List_of_81_RUNX1_target_genes_in_AML_patients_with_the_lowest_Q1_and_highest_Q4_CDK6-AS1_expression_related_to_Figure_4
Caption: clustering, and GSEA analyses (Figures 1C and 4C, see also Figure S6L, see also **Table S3**)  Table S3. List of 81 RUNX1 target genes in AML patients with the lowest (Q1) and highest (Q4) CDK6-AS1 expression, related to Figure 4List of 81 RUNX1 target genes in AML patients with the lowest (Q1) and highest (Q4) CDK6-AS1 expression
Genes (81): GFI1B, CTNNBIP1, STAT5A, LEF1, RIPK1, PIK3R1, CASP8, RUNX1, GNAS, MITF, LMO2, TYROBP, FSTL3, LYN, APC, LIF, MEF2A, FADD, LDB1, TFE3, ACVR2A, SPI1, NFKBIA, TOB2, TNFSF11, PURB, INPP4B, INHA, ITGA2B, NDFIP1, MYC, JAG1, CCL3, TESC, KLF10, NME1, HAX1, OCSTAMP, PIK3CD, ADIPOQ, KDM1A, TAL1, IKZF1, GPR68, PPARGC1B, STAT5B, ZBTB16, PRKCA, CTNNB1, ASXL2, LILRB4, PTK2B, CSF1, ZBTB46, KMT2E, IRF7, LTF, ID2, DLL1, TNF, RBM15, IL17A, RB1, FOXO3, INPP5D, PRDM16, PRXL2A, LILRB3, IL23A, ARNT, ACIN1, CTR9, FOS, ETS1, CUL4A, PF4, MEIS1, ZFPM1, MAPK14, GATA2, GAS2L1

Column: mmc3.xlsx-Tab_S2A-Unnamed_1
Caption: and 83 ncRNAs with a Fold Change |1,5| (p value<0.01; see Figure S2B, see **Tables S2**)  Table S2. Gene expression data, related to Figure 1Table S2A. List of coding genes differentially expressed in the CDK6-AS1 high expressed patients (Q4) respect to CDK6-AS1 low expressed (Q123) patients (GSE75461, Multiple t-test, p-value<0.01, FC>1.5).Table S2B. List of non-coding genes differentially expressed in the CDK6-AS1 high expressed (Q4) patients respect to CDK6-AS1 low expressed (Q123) patients (GSE75461, Multiple t-test, p-value<0.01, FC>1.5)
Genes (238): IGLL1, C3orf80, ALDH2, ITPRIPL2, ECI2, IFI16, ACP3, TRIB1, ABCB1, ZHX2, B4GALT5, TRAF5, DDX60, CD34, PLA2G1B, RNASE2, RAB11FIP1, KLF5, ARPP21, NAMPT, CASP3, ALDH3A2, CASD1, ZNF134, CRPPA, SORT1, ARHGAP5, MYO18B, PRKCA, DMXL2, HOXA5, ZNF608, IER3, EML4, DEFB1, HOXA1, SEL1L3, PRR5L, SLCO3A1, FOSL2, USP13, CSTF2T, NBAS, PUS3, TSPAN13, GOLPH3L, LRRC28, CAPN2, TMEM170B, MCL1, SPTBN1, RASAL2, TRH, HOXA10, WDR89, PLEKHA8, NFAM1, TMIGD2, PELI1, TTC3, ATP6V0A1, CD200, ACSL1, BHLHE40, KIFAP3, GNAI1, ZFP82, GCSH, AGPAT5, STAP1, DEPTOR, CCL3L1, PLAUR, BCL7A, NCF1, ACTN1, ITM2A, PTPRJ, HOXA3, TMEM263, KCNE3, GADD45B, H2AC8, VIM, PHF6, NRG4, MCTP1, PRKCQ, MEIS1, SPRED2, CPNE8, CD7, SCP2, PUS7, HRH2, TSPAN7, ZMYM1, PTPRE, SAGE1, NPR3, NIPSNAP3A, DACH1, TRIB2, LRP12, ZFP36, DAPK1, ITGAX, AKR1C3, HOXB6, CSRP2, PCDH10, CSTA, ST8SIA6, TRERF1, NDFIP1, VPREB1, RAB13, H1-3, PLPPR3, SLC22A15, GPR174, SLITRK4, PLEK, TESPA1, PADI2, ARID5B, FAM135A, GRN, ADGRG3, P2RX5, TP53INP2, TRAT1, JAG1, FGR, FKBP3, TNFRSF21, TNFAIP2, CPEB2, IL6R, HCAR2, MAN1A1, NR6A1, HOXB5, CPD, GALC, RETREG1, PBX3, GBP4, DCAF17, HOXA6, RFLNB, MYEF2, NFKBIZ, ARL2, TM7SF3, ALDH18A1, SMYD2, TNS3, PLA2G4A, DMC1, IL13RA1, IGF2R, HBEGF, NCF2, ENPP4, TBC1D8, ITGA9, GIMAP2, IL17RA, SPAG16, SRGN, TARS3, H3C7, ZNF184, AZU1, DNAJC12, PYHIN1, HENMT1, CDCA7, H4C5, SLC15A3, SUCLG2, LYST, CRYBG3, LRIF1, LAX1, ZNF385D, TOGARAM1, CDK6, KATNAL1, SIRPA, ZNF382, SNX10, DOCK5, KCNMB4, TNFRSF1B, SFXN3, ADAMTS3, PRKCD, RNF217, TAF4B, SIRPB1, HNRNPLL, SNX18, CXCL1, KRT18, PRRG4, CHRFAM7A, KRT23, SCCPDH, CETP, ABHD10, DYSF, UGT3A2, MLLT11, PARP8, GPA33, MREG, GDPD1, TMTC2, DLC1, RPP40, FKBP4, CASP6, ATP2B1, CST3, KIF16B, IKZF2, BMPR2, SGK1, TFPI, SULF2, HPGDS, UGT2B11, GCSAM, CTSG, MAFB, CD68
